Gene lists read by software from the paper's tables and supplementary files (Rummagene). Names were converted to human gene symbols, whatever the organism studied; row order is not kept.

Genes (13): HELZ2 RIPK4 CYP1B1 STC2 SHISA2 SLC25A37 TIPARP FBXL5 TFRC LDLR MSMO1 HMOX1 HMGCS1
Column: DataSheet2.xlsx-STable_2-Unnamed_2
Caption: Click here for additional data file

Genes (20): MKI67 SRSF6 THBS1 COL1A1 MT-ND5 ATF4 EIF1 FN1 CXCL8 STC2 PPP1R15A MT-CO1 HSPA5 RPS18 UBC PMEPA1 MT-CO3 RND3 SERPINE1 PRKDC
Column: DataSheet2.xlsx-STable_2-Unnamed_5
Caption: Click here for additional data file

Paper: PMC9289459
